Gene lists read by software from the paper's tables and supplementary files (Rummagene). Names were converted to human gene symbols, whatever the organism studied; row order is not kept.

Genes (10): CD5, DNER, FGF21, TNFRSF9, CXCL5, TNFRSF11B, CXCL10, FLT3LG, IL12B, LIFR
Column: v1.xml-Table_2-Mediator_Phenotype

Paper: PMC13637657
